Paper: PMC11752935
Gene lists read by software from the paper's tables and supplementary files (Rummagene). Names were converted to human gene symbols, whatever the organism studied; row order is not kept.

Column: 13104_2025_Article_7084.nxml-Table_1-Gene_name
Genes (7): EIF4H, FANCM, GAPDH, HBZ, RAB3GAP2, SMC6, WDR7
